Source: Rummagene, which extracts columns of genes from supplementary tables. Genes are given as human symbols even where the study used another organism, and not in the table's order.

Genes (14): AMD1 BLOC1S3 CFI CHM CNGA3 CNGB3 MERTK MT-ND4 NR2E3 PDE6B RLBP1 RPE65 RPGR RS1
Column: research.0291.nxml--Disease
Caption: date, many AAV-based gene therapies are in clinical trials, which are listed in Table **2**  Completed and ongoing gene replacement trials for ocular diseaseRPE65SRPDE6AIVTND4RS1CNGA3REP1RPGRAnti-VEGFAfliberceptAflibercept and anti-VEGF-C miRNASC

Genes (7): CNGA3 ERMAP MT-ND4 PDE6A RPE65 RPGR RS1
Column: research.0291.nxml--Target

Paper: PMC10768554
